Paper: PMC9601716
Source: Rummagene, which extracts columns of genes from supplementary tables. Genes are given as human symbols even where the study used another organism, and not in the table's order.

Column: healthcare-10-01982.nxml--Unnamed_0
Genes (6): CRP HSPA1A IL4 IL5 IL6 SOD2
